Gene lists read by software from the paper's tables and supplementary files (Rummagene). Names were converted to human gene symbols, whatever the organism studied; row order is not kept.

Genes (22): AMFR BECN1 BTG3 CA12 CEP43 CTNND2 E2F3 ERBB4 FAM234B GAMT GFRA1 IGFBP4 KDM4B MAPT MED13L MELK METRN PDGFRA RAMP1 RRM2 SCUBE2 ZNF552
Column: 1471-2105-9-149.nxml--Gene
Caption: these p-values for the 30 probe sets with the highest valuation functions among the **2**  Valuation of the probes selected by K. Hess & al. Top 30 probes of K. Hess & al. [1]. 3rd and 4th columns: probes' values v(s) and ranks in this valuation. 5th and 6th columns: numbers of pcr and nopcr predictions of the probes. Total numbers of pcr and no pcr predictions: 123 and 894. Ratio = 0.13MAPTBB_S4THRAP2MBTP_S1PDGFRAZNF552RAMP1BECN1BTG3SCUBE2MELKAMFRCTNND2GAMTCA12FGFR1OPKIAA1467METRNFLJ10916E2F3ERBB4JMJD2BRRM2FLJ12650GFRA1IGFBP4

Paper: PMC2292140
